Paper: PMC12661646 (part 2 of 11)
Gene lists read by software from the paper's tables and supplementary files (Rummagene). Names were converted to human gene symbols, whatever the organism studied; row order is not kept.

Column: dmm-18-052290-TableS5.xlsx-Table_S5_related_to_Fig4G-Unnamed_70; dmm-18-052290-TableS6.xlsx-Table_S5_related_to_Fig4G-Unnamed_70; dmm-18-052290-TableS7.xlsx-Table_S5_related_to_Fig4G-Unnamed_70; dmm-18-052290-TableS8.xlsx-Table_S5_related_to_Fig4G-Unnamed_70; dmm-18-052290-TableS9.xlsx-Table_S5_related_to_Fig4G-Unnamed_70
Genes (5): BTBD16, DEGS2, FMOD, RASGEF1C, VGLL3

Column: dmm-18-052290-TableS5.xlsx-Table_S5_related_to_Fig4G-Unnamed_71; dmm-18-052290-TableS6.xlsx-Table_S5_related_to_Fig4G-Unnamed_71; dmm-18-052290-TableS7.xlsx-Table_S5_related_to_Fig4G-Unnamed_71; dmm-18-052290-TableS8.xlsx-Table_S5_related_to_Fig4G-Unnamed_71; dmm-18-052290-TableS9.xlsx-Table_S5_related_to_Fig4G-Unnamed_71
Genes (6): ADAMTS6, COX6A2, MAMDC2, MKNK1, MRPL57, PTPDC1

Column: dmm-18-052290-TableS5.xlsx-Table_S5_related_to_Fig4G-Unnamed_72; dmm-18-052290-TableS6.xlsx-Table_S5_related_to_Fig4G-Unnamed_72; dmm-18-052290-TableS7.xlsx-Table_S5_related_to_Fig4G-Unnamed_72; dmm-18-052290-TableS8.xlsx-Table_S5_related_to_Fig4G-Unnamed_72; dmm-18-052290-TableS9.xlsx-Table_S5_related_to_Fig4G-Unnamed_72
Genes (6): ANLN, FBXO27, HCST, SASH1, SHROOM3, TWF2

Column: dmm-18-052290-TableS5.xlsx-Table_S5_related_to_Fig4G-Unnamed_73; dmm-18-052290-TableS6.xlsx-Table_S5_related_to_Fig4G-Unnamed_73; dmm-18-052290-TableS7.xlsx-Table_S5_related_to_Fig4G-Unnamed_73; dmm-18-052290-TableS8.xlsx-Table_S5_related_to_Fig4G-Unnamed_73; dmm-18-052290-TableS9.xlsx-Table_S5_related_to_Fig4G-Unnamed_73
Genes (5): COL6A2, PHLDA3, RGS20, TNFAIP2, ZBTB18

Column: dmm-18-052290-TableS5.xlsx-Table_S5_related_to_Fig4G-Unnamed_74; dmm-18-052290-TableS6.xlsx-Table_S5_related_to_Fig4G-Unnamed_74; dmm-18-052290-TableS7.xlsx-Table_S5_related_to_Fig4G-Unnamed_74; dmm-18-052290-TableS8.xlsx-Table_S5_related_to_Fig4G-Unnamed_74; dmm-18-052290-TableS9.xlsx-Table_S5_related_to_Fig4G-Unnamed_74
Genes (6): CCL4L2, EFNA1, ENDOU, FBXL13, KRT12, RYR2

Column: dmm-18-052290-TableS5.xlsx-Table_S5_related_to_Fig4G-Unnamed_75; dmm-18-052290-TableS6.xlsx-Table_S5_related_to_Fig4G-Unnamed_75; dmm-18-052290-TableS7.xlsx-Table_S5_related_to_Fig4G-Unnamed_75; dmm-18-052290-TableS8.xlsx-Table_S5_related_to_Fig4G-Unnamed_75; dmm-18-052290-TableS9.xlsx-Table_S5_related_to_Fig4G-Unnamed_75
Genes (5): C1QL2, HSPA8, LRRC17, PLAU, RFX4

Column: dmm-18-052290-TableS5.xlsx-Table_S5_related_to_Fig4G-Unnamed_76; dmm-18-052290-TableS6.xlsx-Table_S5_related_to_Fig4G-Unnamed_76; dmm-18-052290-TableS7.xlsx-Table_S5_related_to_Fig4G-Unnamed_76; dmm-18-052290-TableS8.xlsx-Table_S5_related_to_Fig4G-Unnamed_76; dmm-18-052290-TableS9.xlsx-Table_S5_related_to_Fig4G-Unnamed_76
Genes (5): CHRDL1, DAB2IP, GGA2, IGFBP6, TMEM59

Column: dmm-18-052290-TableS5.xlsx-Table_S5_related_to_Fig4G-Unnamed_77; dmm-18-052290-TableS6.xlsx-Table_S5_related_to_Fig4G-Unnamed_77; dmm-18-052290-TableS7.xlsx-Table_S5_related_to_Fig4G-Unnamed_77; dmm-18-052290-TableS8.xlsx-Table_S5_related_to_Fig4G-Unnamed_77; dmm-18-052290-TableS9.xlsx-Table_S5_related_to_Fig4G-Unnamed_77
Genes (6): ALDH1A2, ATG4C, CELSR1, CKB, EVPLL, HLA-DQB2

Column: dmm-18-052290-TableS5.xlsx-Table_S5_related_to_Fig4G-Unnamed_78; dmm-18-052290-TableS6.xlsx-Table_S5_related_to_Fig4G-Unnamed_78; dmm-18-052290-TableS7.xlsx-Table_S5_related_to_Fig4G-Unnamed_78; dmm-18-052290-TableS8.xlsx-Table_S5_related_to_Fig4G-Unnamed_78; dmm-18-052290-TableS9.xlsx-Table_S5_related_to_Fig4G-Unnamed_78
Genes (5): CHKA, MILR1, PRELID2, SFRP2, TSLIG3C

Column: dmm-18-052290-TableS5.xlsx-Table_S5_related_to_Fig4G-Unnamed_79; dmm-18-052290-TableS6.xlsx-Table_S5_related_to_Fig4G-Unnamed_79; dmm-18-052290-TableS7.xlsx-Table_S5_related_to_Fig4G-Unnamed_79; dmm-18-052290-TableS8.xlsx-Table_S5_related_to_Fig4G-Unnamed_79; dmm-18-052290-TableS9.xlsx-Table_S5_related_to_Fig4G-Unnamed_79
Genes (6): ANP32E, BRINP1, CYP26C1, JAKMIP3, SH3RF3, STRA6

Column: dmm-18-052290-TableS5.xlsx-Table_S5_related_to_Fig4G-Unnamed_80; dmm-18-052290-TableS6.xlsx-Table_S5_related_to_Fig4G-Unnamed_80; dmm-18-052290-TableS7.xlsx-Table_S5_related_to_Fig4G-Unnamed_80; dmm-18-052290-TableS8.xlsx-Table_S5_related_to_Fig4G-Unnamed_80; dmm-18-052290-TableS9.xlsx-Table_S5_related_to_Fig4G-Unnamed_80
Genes (6): COPZ2, HAMP, PGP, PRDX1, SLC34A2, STK33

Column: dmm-18-052290-TableS5.xlsx-Table_S5_related_to_Fig4G-Unnamed_81; dmm-18-052290-TableS6.xlsx-Table_S5_related_to_Fig4G-Unnamed_81; dmm-18-052290-TableS7.xlsx-Table_S5_related_to_Fig4G-Unnamed_81; dmm-18-052290-TableS8.xlsx-Table_S5_related_to_Fig4G-Unnamed_81; dmm-18-052290-TableS9.xlsx-Table_S5_related_to_Fig4G-Unnamed_81
Genes (5): CFL2, COL27A1, CSDC2, PARD3B, PIK3CD

Column: dmm-18-052290-TableS5.xlsx-Table_S5_related_to_Fig4G-Unnamed_82; dmm-18-052290-TableS6.xlsx-Table_S5_related_to_Fig4G-Unnamed_82; dmm-18-052290-TableS7.xlsx-Table_S5_related_to_Fig4G-Unnamed_82; dmm-18-052290-TableS8.xlsx-Table_S5_related_to_Fig4G-Unnamed_82; dmm-18-052290-TableS9.xlsx-Table_S5_related_to_Fig4G-Unnamed_82
Genes (5): ARRDC5, CADM3, GLDC, NEU4, NKD2

Column: dmm-18-052290-TableS5.xlsx-Table_S5_related_to_Fig4G-Unnamed_83; dmm-18-052290-TableS6.xlsx-Table_S5_related_to_Fig4G-Unnamed_83; dmm-18-052290-TableS7.xlsx-Table_S5_related_to_Fig4G-Unnamed_83; dmm-18-052290-TableS8.xlsx-Table_S5_related_to_Fig4G-Unnamed_83; dmm-18-052290-TableS9.xlsx-Table_S5_related_to_Fig4G-Unnamed_83
Genes (5): COL12A1, HCK, IL33, NPB, THRA

Column: dmm-18-052290-TableS5.xlsx-Table_S5_related_to_Fig4G-Unnamed_84; dmm-18-052290-TableS6.xlsx-Table_S5_related_to_Fig4G-Unnamed_84; dmm-18-052290-TableS7.xlsx-Table_S5_related_to_Fig4G-Unnamed_84; dmm-18-052290-TableS8.xlsx-Table_S5_related_to_Fig4G-Unnamed_84; dmm-18-052290-TableS9.xlsx-Table_S5_related_to_Fig4G-Unnamed_84
Genes (5): AFMID, HES5, KCNK13, LY6E, RND3

Column: dmm-18-052290-TableS5.xlsx-Table_S5_related_to_Fig4G-Unnamed_85; dmm-18-052290-TableS6.xlsx-Table_S5_related_to_Fig4G-Unnamed_85; dmm-18-052290-TableS7.xlsx-Table_S5_related_to_Fig4G-Unnamed_85; dmm-18-052290-TableS8.xlsx-Table_S5_related_to_Fig4G-Unnamed_85; dmm-18-052290-TableS9.xlsx-Table_S5_related_to_Fig4G-Unnamed_85
Genes (5): ATOX1, CA4, PCCA, PRDM1, PTPRZ1

Column: dmm-18-052290-TableS5.xlsx-Table_S5_related_to_Fig4G-Unnamed_86; dmm-18-052290-TableS6.xlsx-Table_S5_related_to_Fig4G-Unnamed_86; dmm-18-052290-TableS7.xlsx-Table_S5_related_to_Fig4G-Unnamed_86; dmm-18-052290-TableS8.xlsx-Table_S5_related_to_Fig4G-Unnamed_86; dmm-18-052290-TableS9.xlsx-Table_S5_related_to_Fig4G-Unnamed_86
Genes (6): CA10, DSEL, GRAMD2B, LYST, MATR3, MS4A8

Column: dmm-18-052290-TableS5.xlsx-Table_S5_related_to_Fig4G-Unnamed_87; dmm-18-052290-TableS6.xlsx-Table_S5_related_to_Fig4G-Unnamed_87; dmm-18-052290-TableS7.xlsx-Table_S5_related_to_Fig4G-Unnamed_87; dmm-18-052290-TableS8.xlsx-Table_S5_related_to_Fig4G-Unnamed_87; dmm-18-052290-TableS9.xlsx-Table_S5_related_to_Fig4G-Unnamed_87
Genes (5): ABRA, COBL, COL13A1, LIPG, MICAL2

Column: dmm-18-052290-TableS5.xlsx-Table_S5_related_to_Fig4G-Unnamed_89; dmm-18-052290-TableS6.xlsx-Table_S5_related_to_Fig4G-Unnamed_89; dmm-18-052290-TableS7.xlsx-Table_S5_related_to_Fig4G-Unnamed_89; dmm-18-052290-TableS8.xlsx-Table_S5_related_to_Fig4G-Unnamed_89; dmm-18-052290-TableS9.xlsx-Table_S5_related_to_Fig4G-Unnamed_89
Genes (6): BOC, CCL3, CDC14B, OLFML3, PIP5K1B, PRSS8

Column: dmm-18-052290-TableS5.xlsx-Table_S5_related_to_Fig4G-Unnamed_90; dmm-18-052290-TableS6.xlsx-Table_S5_related_to_Fig4G-Unnamed_90; dmm-18-052290-TableS7.xlsx-Table_S5_related_to_Fig4G-Unnamed_90; dmm-18-052290-TableS8.xlsx-Table_S5_related_to_Fig4G-Unnamed_90; dmm-18-052290-TableS9.xlsx-Table_S5_related_to_Fig4G-Unnamed_90
Genes (5): ABCA1, ID4, PPP1R12B, PYDC1, SLC37A2

Column: dmm-18-052290-TableS5.xlsx-Table_S5_related_to_Fig4G-Unnamed_91; dmm-18-052290-TableS6.xlsx-Table_S5_related_to_Fig4G-Unnamed_91; dmm-18-052290-TableS7.xlsx-Table_S5_related_to_Fig4G-Unnamed_91; dmm-18-052290-TableS8.xlsx-Table_S5_related_to_Fig4G-Unnamed_91; dmm-18-052290-TableS9.xlsx-Table_S5_related_to_Fig4G-Unnamed_91
Genes (6): IL13RA2, IL1RAP, MXI1, RPL36AL, SH3D19, TBX10

Column: dmm-18-052290-TableS5.xlsx-Table_S5_related_to_Fig4G-Unnamed_92; dmm-18-052290-TableS6.xlsx-Table_S5_related_to_Fig4G-Unnamed_92; dmm-18-052290-TableS7.xlsx-Table_S5_related_to_Fig4G-Unnamed_92; dmm-18-052290-TableS8.xlsx-Table_S5_related_to_Fig4G-Unnamed_92; dmm-18-052290-TableS9.xlsx-Table_S5_related_to_Fig4G-Unnamed_92
Genes (5): APAF1, DICER1, PHACTR3, TCN1, TMEM132C

Column: dmm-18-052290-TableS5.xlsx-Table_S5_related_to_Fig4G-Unnamed_95; dmm-18-052290-TableS6.xlsx-Table_S5_related_to_Fig4G-Unnamed_95; dmm-18-052290-TableS7.xlsx-Table_S5_related_to_Fig4G-Unnamed_95; dmm-18-052290-TableS8.xlsx-Table_S5_related_to_Fig4G-Unnamed_95; dmm-18-052290-TableS9.xlsx-Table_S5_related_to_Fig4G-Unnamed_95
Genes (5): ITGAM, PKP2, TCEAL6, TMEFF2, TMEM200B

Column: dmm-18-052290-TableS5.xlsx-Table_S5_related_to_Fig4G-Unnamed_97; dmm-18-052290-TableS6.xlsx-Table_S5_related_to_Fig4G-Unnamed_97; dmm-18-052290-TableS7.xlsx-Table_S5_related_to_Fig4G-Unnamed_97; dmm-18-052290-TableS8.xlsx-Table_S5_related_to_Fig4G-Unnamed_97; dmm-18-052290-TableS9.xlsx-Table_S5_related_to_Fig4G-Unnamed_97
Genes (5): MAFG, OMA1, PSG5, SYT1, TXNIP

Column: dmm-18-052290-TableS5.xlsx-Table_S5_related_to_Fig4G-Unnamed_98; dmm-18-052290-TableS6.xlsx-Table_S5_related_to_Fig4G-Unnamed_98; dmm-18-052290-TableS7.xlsx-Table_S5_related_to_Fig4G-Unnamed_98; dmm-18-052290-TableS8.xlsx-Table_S5_related_to_Fig4G-Unnamed_98; dmm-18-052290-TableS9.xlsx-Table_S5_related_to_Fig4G-Unnamed_98
Genes (5): ITIH2, PER3, SP6, ZAP70, ZFYVE16

Column: dmm-18-052290-TableS5.xlsx-Table_S5_related_to_Fig4G-Unnamed_100; dmm-18-052290-TableS6.xlsx-Table_S5_related_to_Fig4G-Unnamed_100; dmm-18-052290-TableS7.xlsx-Table_S5_related_to_Fig4G-Unnamed_100; dmm-18-052290-TableS8.xlsx-Table_S5_related_to_Fig4G-Unnamed_100; dmm-18-052290-TableS9.xlsx-Table_S5_related_to_Fig4G-Unnamed_100
Genes (5): ASPHD1, DOCK10, RELN, RPS6KA3, SH3PXD2B

Column: dmm-18-052290-TableS5.xlsx-Table_S5_related_to_Fig4G-Unnamed_104; dmm-18-052290-TableS6.xlsx-Table_S5_related_to_Fig4G-Unnamed_104; dmm-18-052290-TableS7.xlsx-Table_S5_related_to_Fig4G-Unnamed_104; dmm-18-052290-TableS8.xlsx-Table_S5_related_to_Fig4G-Unnamed_104; dmm-18-052290-TableS9.xlsx-Table_S5_related_to_Fig4G-Unnamed_104
Genes (5): CAMK4, EYA1, MFSD1, SPINT2, TMIE

Column: dmm-18-052290-TableS5.xlsx-Table_S5_related_to_Fig4G-Unnamed_105; dmm-18-052290-TableS6.xlsx-Table_S5_related_to_Fig4G-Unnamed_105; dmm-18-052290-TableS7.xlsx-Table_S5_related_to_Fig4G-Unnamed_105; dmm-18-052290-TableS8.xlsx-Table_S5_related_to_Fig4G-Unnamed_105; dmm-18-052290-TableS9.xlsx-Table_S5_related_to_Fig4G-Unnamed_105
Genes (5): BDKRB1, CD14, EFEMP2, NDUFS7, OLFM1

Column: dmm-18-052290-TableS5.xlsx-Table_S5_related_to_Fig4G-Unnamed_109; dmm-18-052290-TableS6.xlsx-Table_S5_related_to_Fig4G-Unnamed_109; dmm-18-052290-TableS7.xlsx-Table_S5_related_to_Fig4G-Unnamed_109; dmm-18-052290-TableS8.xlsx-Table_S5_related_to_Fig4G-Unnamed_109; dmm-18-052290-TableS9.xlsx-Table_S5_related_to_Fig4G-Unnamed_109
Genes (5): C17orf107, HSD11B1, KRT31, OLFML2B, STK4

Column: dmm-18-052290-TableS5.xlsx-Table_S5_related_to_Fig4G-Unnamed_112; dmm-18-052290-TableS6.xlsx-Table_S5_related_to_Fig4G-Unnamed_112; dmm-18-052290-TableS7.xlsx-Table_S5_related_to_Fig4G-Unnamed_112; dmm-18-052290-TableS8.xlsx-Table_S5_related_to_Fig4G-Unnamed_112; dmm-18-052290-TableS9.xlsx-Table_S5_related_to_Fig4G-Unnamed_112
Genes (5): ABI3BP, ARHGEF2, CARD9, CKMT1B, RPL10L

Column: dmm-18-052290-TableS5.xlsx-Table_S5_related_to_Fig4G-Unnamed_114; dmm-18-052290-TableS6.xlsx-Table_S5_related_to_Fig4G-Unnamed_114; dmm-18-052290-TableS7.xlsx-Table_S5_related_to_Fig4G-Unnamed_114; dmm-18-052290-TableS8.xlsx-Table_S5_related_to_Fig4G-Unnamed_114; dmm-18-052290-TableS9.xlsx-Table_S5_related_to_Fig4G-Unnamed_114
Genes (5): ERRFI1, PRR35, SNX2, TMEM171, ZNF223

Column: dmm-18-052290-TableS5.xlsx-Table_S5_related_to_Fig4G-Unnamed_115; dmm-18-052290-TableS6.xlsx-Table_S5_related_to_Fig4G-Unnamed_115; dmm-18-052290-TableS7.xlsx-Table_S5_related_to_Fig4G-Unnamed_115; dmm-18-052290-TableS8.xlsx-Table_S5_related_to_Fig4G-Unnamed_115; dmm-18-052290-TableS9.xlsx-Table_S5_related_to_Fig4G-Unnamed_115
Genes (5): COL1A2, EID2B, LIPC, LMTK1, OR51M1

Column: dmm-18-052290-TableS5.xlsx-Table_S5_related_to_Fig4G-Unnamed_118; dmm-18-052290-TableS6.xlsx-Table_S5_related_to_Fig4G-Unnamed_118; dmm-18-052290-TableS7.xlsx-Table_S5_related_to_Fig4G-Unnamed_118; dmm-18-052290-TableS8.xlsx-Table_S5_related_to_Fig4G-Unnamed_118; dmm-18-052290-TableS9.xlsx-Table_S5_related_to_Fig4G-Unnamed_118
Genes (5): CSGALNACT1, KCNK2, KIF13A, PRKACA, ZNF700

Column: dmm-18-052290-TableS5.xlsx-Table_S5_related_to_Fig4G-Unnamed_120; dmm-18-052290-TableS6.xlsx-Table_S5_related_to_Fig4G-Unnamed_120; dmm-18-052290-TableS7.xlsx-Table_S5_related_to_Fig4G-Unnamed_120; dmm-18-052290-TableS8.xlsx-Table_S5_related_to_Fig4G-Unnamed_120; dmm-18-052290-TableS9.xlsx-Table_S5_related_to_Fig4G-Unnamed_120
Genes (5): COL6A1, CXXC5, MEGF10, SRGAP2, ZFP41

Column: dmm-18-052290-TableS5.xlsx-Table_S5_related_to_Fig4G-Unnamed_121; dmm-18-052290-TableS6.xlsx-Table_S5_related_to_Fig4G-Unnamed_121; dmm-18-052290-TableS7.xlsx-Table_S5_related_to_Fig4G-Unnamed_121; dmm-18-052290-TableS8.xlsx-Table_S5_related_to_Fig4G-Unnamed_121; dmm-18-052290-TableS9.xlsx-Table_S5_related_to_Fig4G-Unnamed_121
Genes (5): ACTR1B, B3GNT8, CEBPB, PRKACB, TGFBR3

Column: dmm-18-052290-TableS5.xlsx-Table_S5_related_to_Fig4G-Unnamed_125; dmm-18-052290-TableS6.xlsx-Table_S5_related_to_Fig4G-Unnamed_125; dmm-18-052290-TableS7.xlsx-Table_S5_related_to_Fig4G-Unnamed_125; dmm-18-052290-TableS8.xlsx-Table_S5_related_to_Fig4G-Unnamed_125; dmm-18-052290-TableS9.xlsx-Table_S5_related_to_Fig4G-Unnamed_125
Genes (5): ADAMTSL2, DBP, NAPEPLD, SLC7A11, TUBA3C

Column: dmm-18-052290-TableS5.xlsx-Table_S5_related_to_Fig4G-Unnamed_127; dmm-18-052290-TableS6.xlsx-Table_S5_related_to_Fig4G-Unnamed_127; dmm-18-052290-TableS7.xlsx-Table_S5_related_to_Fig4G-Unnamed_127; dmm-18-052290-TableS8.xlsx-Table_S5_related_to_Fig4G-Unnamed_127; dmm-18-052290-TableS9.xlsx-Table_S5_related_to_Fig4G-Unnamed_127
Genes (5): ACTA1, GPR83, PRKCA, RAB39A, RNASEH2C

Column: dmm-18-052290-TableS5.xlsx-Table_S5_related_to_Fig4G-Unnamed_130; dmm-18-052290-TableS6.xlsx-Table_S5_related_to_Fig4G-Unnamed_130; dmm-18-052290-TableS7.xlsx-Table_S5_related_to_Fig4G-Unnamed_130; dmm-18-052290-TableS8.xlsx-Table_S5_related_to_Fig4G-Unnamed_130; dmm-18-052290-TableS9.xlsx-Table_S5_related_to_Fig4G-Unnamed_130
Genes (5): CYP7B1, LHPP, USP4, VSIG8, ZIC2

Column: dmm-18-052290-TableS5.xlsx-Table_S5_related_to_Fig4G-Unnamed_133; dmm-18-052290-TableS6.xlsx-Table_S5_related_to_Fig4G-Unnamed_133; dmm-18-052290-TableS7.xlsx-Table_S5_related_to_Fig4G-Unnamed_133; dmm-18-052290-TableS8.xlsx-Table_S5_related_to_Fig4G-Unnamed_133; dmm-18-052290-TableS9.xlsx-Table_S5_related_to_Fig4G-Unnamed_133
Genes (5): AOX1, ATP6V0C, BTG1, CEACAM21, EVI2A

Column: dmm-18-052290-TableS5.xlsx-Table_S5_related_to_Fig4G-Unnamed_135; dmm-18-052290-TableS6.xlsx-Table_S5_related_to_Fig4G-Unnamed_135; dmm-18-052290-TableS7.xlsx-Table_S5_related_to_Fig4G-Unnamed_135; dmm-18-052290-TableS8.xlsx-Table_S5_related_to_Fig4G-Unnamed_135; dmm-18-052290-TableS9.xlsx-Table_S5_related_to_Fig4G-Unnamed_135
Genes (5): ARHGAP28, CCL4, GRHPR, NRXN1, PENK

Column: dmm-18-052290-TableS5.xlsx-Table_S5_related_to_Fig4G-Unnamed_136; dmm-18-052290-TableS6.xlsx-Table_S5_related_to_Fig4G-Unnamed_136; dmm-18-052290-TableS7.xlsx-Table_S5_related_to_Fig4G-Unnamed_136; dmm-18-052290-TableS8.xlsx-Table_S5_related_to_Fig4G-Unnamed_136; dmm-18-052290-TableS9.xlsx-Table_S5_related_to_Fig4G-Unnamed_136
Genes (5): EPN2, LAGE3, NTRK3, SLC7A4, TAL1

Column: dmm-18-052290-TableS5.xlsx-Table_S5_related_to_Fig4G-Unnamed_140; dmm-18-052290-TableS6.xlsx-Table_S5_related_to_Fig4G-Unnamed_140; dmm-18-052290-TableS7.xlsx-Table_S5_related_to_Fig4G-Unnamed_140; dmm-18-052290-TableS8.xlsx-Table_S5_related_to_Fig4G-Unnamed_140; dmm-18-052290-TableS9.xlsx-Table_S5_related_to_Fig4G-Unnamed_140
Genes (5): EMC2, MTMR11, NRG2, PRKCD, USH1G

Column: dmm-18-052290-TableS5.xlsx-Table_S5_related_to_Fig4G-Unnamed_144; dmm-18-052290-TableS6.xlsx-Table_S5_related_to_Fig4G-Unnamed_144; dmm-18-052290-TableS7.xlsx-Table_S5_related_to_Fig4G-Unnamed_144; dmm-18-052290-TableS8.xlsx-Table_S5_related_to_Fig4G-Unnamed_144; dmm-18-052290-TableS9.xlsx-Table_S5_related_to_Fig4G-Unnamed_144
Genes (5): HIBCH, LRIF1, SFTPA2, UBA7, YAP1

Column: dmm-18-052290-TableS5.xlsx-Table_S5_related_to_Fig4G-Unnamed_148; dmm-18-052290-TableS6.xlsx-Table_S5_related_to_Fig4G-Unnamed_148; dmm-18-052290-TableS7.xlsx-Table_S5_related_to_Fig4G-Unnamed_148; dmm-18-052290-TableS8.xlsx-Table_S5_related_to_Fig4G-Unnamed_148; dmm-18-052290-TableS9.xlsx-Table_S5_related_to_Fig4G-Unnamed_148
Genes (5): ADIPOR2, KCNK1, LILRB1, MMP2, TRIM77

Column: dmm-18-052290-TableS5.xlsx-Table_S5_related_to_Fig4G-Unnamed_153; dmm-18-052290-TableS6.xlsx-Table_S5_related_to_Fig4G-Unnamed_153; dmm-18-052290-TableS7.xlsx-Table_S5_related_to_Fig4G-Unnamed_153; dmm-18-052290-TableS8.xlsx-Table_S5_related_to_Fig4G-Unnamed_153; dmm-18-052290-TableS9.xlsx-Table_S5_related_to_Fig4G-Unnamed_153
Genes (5): HLA-DRA, MEFV, PRNP, TF, ZBTB20

Column: dmm-18-052290-TableS5.xlsx-Table_S5_related_to_Fig4G-Unnamed_156; dmm-18-052290-TableS6.xlsx-Table_S5_related_to_Fig4G-Unnamed_156; dmm-18-052290-TableS7.xlsx-Table_S5_related_to_Fig4G-Unnamed_156; dmm-18-052290-TableS8.xlsx-Table_S5_related_to_Fig4G-Unnamed_156; dmm-18-052290-TableS9.xlsx-Table_S5_related_to_Fig4G-Unnamed_156
Genes (5): FAM135A, GPRASP1, MBLAC2, PER1, PLXNB3

Column: dmm-18-052290-TableS5.xlsx-Table_S5_related_to_Fig4G-Unnamed_157; dmm-18-052290-TableS6.xlsx-Table_S5_related_to_Fig4G-Unnamed_157; dmm-18-052290-TableS7.xlsx-Table_S5_related_to_Fig4G-Unnamed_157; dmm-18-052290-TableS8.xlsx-Table_S5_related_to_Fig4G-Unnamed_157; dmm-18-052290-TableS9.xlsx-Table_S5_related_to_Fig4G-Unnamed_157
Genes (5): CCDC180, EXPH5, SLC24A3, SMIM5, ST8SIA4

Column: dmm-18-052290-TableS5.xlsx-Table_S5_related_to_Fig4G-Unnamed_158; dmm-18-052290-TableS6.xlsx-Table_S5_related_to_Fig4G-Unnamed_158; dmm-18-052290-TableS7.xlsx-Table_S5_related_to_Fig4G-Unnamed_158; dmm-18-052290-TableS8.xlsx-Table_S5_related_to_Fig4G-Unnamed_158; dmm-18-052290-TableS9.xlsx-Table_S5_related_to_Fig4G-Unnamed_158
Genes (5): ACY3, GPRC5C, NAP1L1, NDOR1, ZGPAT

Column: dmm-18-052290-TableS5.xlsx-Table_S5_related_to_Fig4G-Unnamed_159; dmm-18-052290-TableS6.xlsx-Table_S5_related_to_Fig4G-Unnamed_159; dmm-18-052290-TableS7.xlsx-Table_S5_related_to_Fig4G-Unnamed_159; dmm-18-052290-TableS8.xlsx-Table_S5_related_to_Fig4G-Unnamed_159; dmm-18-052290-TableS9.xlsx-Table_S5_related_to_Fig4G-Unnamed_159
Genes (5): CTBP1, FRMD4A, LCN8, SCCPDH, WLS

Column: dmm-18-052290-TableS5.xlsx-Table_S5_related_to_Fig4G-Unnamed_164; dmm-18-052290-TableS6.xlsx-Table_S5_related_to_Fig4G-Unnamed_164; dmm-18-052290-TableS7.xlsx-Table_S5_related_to_Fig4G-Unnamed_164; dmm-18-052290-TableS8.xlsx-Table_S5_related_to_Fig4G-Unnamed_164; dmm-18-052290-TableS9.xlsx-Table_S5_related_to_Fig4G-Unnamed_164
Genes (5): CALM1, GPR62, KRTAP5-2, MIS18BP1, PLA2R1

Column: dmm-18-052290-TableS5.xlsx-Table_S5_related_to_Fig4G-Unnamed_165; dmm-18-052290-TableS6.xlsx-Table_S5_related_to_Fig4G-Unnamed_165; dmm-18-052290-TableS7.xlsx-Table_S5_related_to_Fig4G-Unnamed_165; dmm-18-052290-TableS8.xlsx-Table_S5_related_to_Fig4G-Unnamed_165; dmm-18-052290-TableS9.xlsx-Table_S5_related_to_Fig4G-Unnamed_165
Genes (5): FAM149A, GOLGA6D, PHLDB1, PLEKHM1, SLC25A43

Column: dmm-18-052290-TableS5.xlsx-Table_S5_related_to_Fig4G-Unnamed_168; dmm-18-052290-TableS6.xlsx-Table_S5_related_to_Fig4G-Unnamed_168; dmm-18-052290-TableS7.xlsx-Table_S5_related_to_Fig4G-Unnamed_168; dmm-18-052290-TableS8.xlsx-Table_S5_related_to_Fig4G-Unnamed_168; dmm-18-052290-TableS9.xlsx-Table_S5_related_to_Fig4G-Unnamed_168
Genes (5): C1QTNF12, ECM2, GABRB2, TBX2, TMEM106A

Column: dmm-18-052290-TableS5.xlsx-Table_S5_related_to_Fig4G-Unnamed_173; dmm-18-052290-TableS6.xlsx-Table_S5_related_to_Fig4G-Unnamed_173; dmm-18-052290-TableS7.xlsx-Table_S5_related_to_Fig4G-Unnamed_173; dmm-18-052290-TableS8.xlsx-Table_S5_related_to_Fig4G-Unnamed_173; dmm-18-052290-TableS9.xlsx-Table_S5_related_to_Fig4G-Unnamed_173
Genes (5): FNDC1, FZD7, MS4A4A, NEO1, ULBP1

Column: dmm-18-052290-TableS5.xlsx-Table_S5_related_to_Fig4G-Unnamed_175; dmm-18-052290-TableS6.xlsx-Table_S5_related_to_Fig4G-Unnamed_175; dmm-18-052290-TableS7.xlsx-Table_S5_related_to_Fig4G-Unnamed_175; dmm-18-052290-TableS8.xlsx-Table_S5_related_to_Fig4G-Unnamed_175; dmm-18-052290-TableS9.xlsx-Table_S5_related_to_Fig4G-Unnamed_175
Genes (5): ADAMTS16, C12orf76, LAMA4, LTC4S, ZC3H12A

Column: dmm-18-052290-TableS5.xlsx-Table_S5_related_to_Fig4G-Unnamed_186; dmm-18-052290-TableS6.xlsx-Table_S5_related_to_Fig4G-Unnamed_186; dmm-18-052290-TableS7.xlsx-Table_S5_related_to_Fig4G-Unnamed_186; dmm-18-052290-TableS8.xlsx-Table_S5_related_to_Fig4G-Unnamed_186; dmm-18-052290-TableS9.xlsx-Table_S5_related_to_Fig4G-Unnamed_186
Genes (5): ERVFRD-1, FRMD6, HLA-DRB1, THBS2, ZDHHC11B

Column: dmm-18-052290-TableS5.xlsx-Table_S5_related_to_Fig4G-Unnamed_187; dmm-18-052290-TableS6.xlsx-Table_S5_related_to_Fig4G-Unnamed_187; dmm-18-052290-TableS7.xlsx-Table_S5_related_to_Fig4G-Unnamed_187; dmm-18-052290-TableS8.xlsx-Table_S5_related_to_Fig4G-Unnamed_187; dmm-18-052290-TableS9.xlsx-Table_S5_related_to_Fig4G-Unnamed_187
Genes (5): FRAS1, INSL3, KCTD2, PLA2G4C, TMEM156

Column: dmm-18-052290-TableS5.xlsx-Table_S5_related_to_Fig4G-Unnamed_188; dmm-18-052290-TableS6.xlsx-Table_S5_related_to_Fig4G-Unnamed_188; dmm-18-052290-TableS7.xlsx-Table_S5_related_to_Fig4G-Unnamed_188; dmm-18-052290-TableS8.xlsx-Table_S5_related_to_Fig4G-Unnamed_188; dmm-18-052290-TableS9.xlsx-Table_S5_related_to_Fig4G-Unnamed_188
Genes (5): AK5, CDR2L, CST6, LGMN, NCOA1

Column: dmm-18-052290-TableS5.xlsx-Table_S5_related_to_Fig4G-Unnamed_189; dmm-18-052290-TableS6.xlsx-Table_S5_related_to_Fig4G-Unnamed_189; dmm-18-052290-TableS7.xlsx-Table_S5_related_to_Fig4G-Unnamed_189; dmm-18-052290-TableS8.xlsx-Table_S5_related_to_Fig4G-Unnamed_189; dmm-18-052290-TableS9.xlsx-Table_S5_related_to_Fig4G-Unnamed_189
Genes (5): AKR1B10, CD180, HTR2A, MGARP, ST3GAL4

Column: dmm-18-052290-TableS5.xlsx-Table_S5_related_to_Fig4G-Unnamed_191; dmm-18-052290-TableS6.xlsx-Table_S5_related_to_Fig4G-Unnamed_191; dmm-18-052290-TableS7.xlsx-Table_S5_related_to_Fig4G-Unnamed_191; dmm-18-052290-TableS8.xlsx-Table_S5_related_to_Fig4G-Unnamed_191; dmm-18-052290-TableS9.xlsx-Table_S5_related_to_Fig4G-Unnamed_191
Genes (5): NDRG4, PACSIN3, PDYN, PPFIBP1, SMAP2

Column: dmm-18-052290-TableS5.xlsx-Table_S5_related_to_Fig4G-Unnamed_195; dmm-18-052290-TableS6.xlsx-Table_S5_related_to_Fig4G-Unnamed_195; dmm-18-052290-TableS7.xlsx-Table_S5_related_to_Fig4G-Unnamed_195; dmm-18-052290-TableS8.xlsx-Table_S5_related_to_Fig4G-Unnamed_195; dmm-18-052290-TableS9.xlsx-Table_S5_related_to_Fig4G-Unnamed_195
Genes (5): AASDHPPT, ADAM12, FNDC9, GIPR, SMURF2

Column: dmm-18-052290-TableS5.xlsx-Table_S5_related_to_Fig4G-Unnamed_197; dmm-18-052290-TableS6.xlsx-Table_S5_related_to_Fig4G-Unnamed_197; dmm-18-052290-TableS7.xlsx-Table_S5_related_to_Fig4G-Unnamed_197; dmm-18-052290-TableS8.xlsx-Table_S5_related_to_Fig4G-Unnamed_197; dmm-18-052290-TableS9.xlsx-Table_S5_related_to_Fig4G-Unnamed_197
Genes (5): HNRNPL, MXRA8, SYN2, SYT9, TNFSF13B

Column: dmm-18-052290-TableS5.xlsx-Table_S5_related_to_Fig4G-Unnamed_199; dmm-18-052290-TableS6.xlsx-Table_S5_related_to_Fig4G-Unnamed_199; dmm-18-052290-TableS7.xlsx-Table_S5_related_to_Fig4G-Unnamed_199; dmm-18-052290-TableS8.xlsx-Table_S5_related_to_Fig4G-Unnamed_199; dmm-18-052290-TableS9.xlsx-Table_S5_related_to_Fig4G-Unnamed_199
Genes (5): DKK3, GMDS, GPR150, LANCL1, SKIL

Column: dmm-18-052290-TableS5.xlsx-Table_S5_related_to_Fig4G-Unnamed_206; dmm-18-052290-TableS6.xlsx-Table_S5_related_to_Fig4G-Unnamed_206; dmm-18-052290-TableS7.xlsx-Table_S5_related_to_Fig4G-Unnamed_206; dmm-18-052290-TableS8.xlsx-Table_S5_related_to_Fig4G-Unnamed_206; dmm-18-052290-TableS9.xlsx-Table_S5_related_to_Fig4G-Unnamed_206
Genes (5): DCHS2, ERBB3, IL16, MRGPRX2, NFATC1

Column: dmm-18-052290-TableS5.xlsx-Table_S5_related_to_Fig4G-Unnamed_208; dmm-18-052290-TableS6.xlsx-Table_S5_related_to_Fig4G-Unnamed_208; dmm-18-052290-TableS7.xlsx-Table_S5_related_to_Fig4G-Unnamed_208; dmm-18-052290-TableS8.xlsx-Table_S5_related_to_Fig4G-Unnamed_208; dmm-18-052290-TableS9.xlsx-Table_S5_related_to_Fig4G-Unnamed_208
Genes (5): ADAM33, CADPS2, HAPLN2, STAB1, WFIKKN2

Column: dmm-18-052290-TableS5.xlsx-Table_S5_related_to_Fig4G-Unnamed_209; dmm-18-052290-TableS6.xlsx-Table_S5_related_to_Fig4G-Unnamed_209; dmm-18-052290-TableS7.xlsx-Table_S5_related_to_Fig4G-Unnamed_209; dmm-18-052290-TableS8.xlsx-Table_S5_related_to_Fig4G-Unnamed_209; dmm-18-052290-TableS9.xlsx-Table_S5_related_to_Fig4G-Unnamed_209
Genes (5): CLVS2, KLHL13, LPGAT1, SCRN1, TNFRSF13C

Column: dmm-18-052290-TableS5.xlsx-Table_S5_related_to_Fig4G-Unnamed_221; dmm-18-052290-TableS6.xlsx-Table_S5_related_to_Fig4G-Unnamed_221; dmm-18-052290-TableS7.xlsx-Table_S5_related_to_Fig4G-Unnamed_221; dmm-18-052290-TableS8.xlsx-Table_S5_related_to_Fig4G-Unnamed_221; dmm-18-052290-TableS9.xlsx-Table_S5_related_to_Fig4G-Unnamed_221
Genes (5): DCXR, ITGAX, NOTCH2, NOTO, TMEM278

Column: dmm-18-052290-TableS5.xlsx-Table_S5_related_to_Fig4G-Unnamed_222; dmm-18-052290-TableS6.xlsx-Table_S5_related_to_Fig4G-Unnamed_222; dmm-18-052290-TableS7.xlsx-Table_S5_related_to_Fig4G-Unnamed_222; dmm-18-052290-TableS8.xlsx-Table_S5_related_to_Fig4G-Unnamed_222; dmm-18-052290-TableS9.xlsx-Table_S5_related_to_Fig4G-Unnamed_222
Genes (5): CHRM1, FMN1, TNXB, UQCRC2, ZNF365

Column: dmm-18-052290-TableS5.xlsx-Table_S5_related_to_Fig4G-Unnamed_233; dmm-18-052290-TableS6.xlsx-Table_S5_related_to_Fig4G-Unnamed_233; dmm-18-052290-TableS7.xlsx-Table_S5_related_to_Fig4G-Unnamed_233; dmm-18-052290-TableS8.xlsx-Table_S5_related_to_Fig4G-Unnamed_233; dmm-18-052290-TableS9.xlsx-Table_S5_related_to_Fig4G-Unnamed_233
Genes (5): COL18A1, CPLX2, ENDOD1, JDP2, LMAN1L

Column: dmm-18-052290-TableS5.xlsx-Table_S5_related_to_Fig4G-Unnamed_238; dmm-18-052290-TableS6.xlsx-Table_S5_related_to_Fig4G-Unnamed_238; dmm-18-052290-TableS7.xlsx-Table_S5_related_to_Fig4G-Unnamed_238; dmm-18-052290-TableS8.xlsx-Table_S5_related_to_Fig4G-Unnamed_238; dmm-18-052290-TableS9.xlsx-Table_S5_related_to_Fig4G-Unnamed_238
Genes (5): FANCL, LIPJ, LYN, RARRES2, USP28

Column: dmm-18-052290-TableS5.xlsx-Table_S5_related_to_Fig4G-Unnamed_240; dmm-18-052290-TableS6.xlsx-Table_S5_related_to_Fig4G-Unnamed_240; dmm-18-052290-TableS7.xlsx-Table_S5_related_to_Fig4G-Unnamed_240; dmm-18-052290-TableS8.xlsx-Table_S5_related_to_Fig4G-Unnamed_240; dmm-18-052290-TableS9.xlsx-Table_S5_related_to_Fig4G-Unnamed_240
Genes (5): ABLIM1, EGFLAM, IL1RAPL1, NCF1, OR10AC1

Column: dmm-18-052290-TableS5.xlsx-Table_S5_related_to_Fig4G-Unnamed_248; dmm-18-052290-TableS6.xlsx-Table_S5_related_to_Fig4G-Unnamed_248; dmm-18-052290-TableS7.xlsx-Table_S5_related_to_Fig4G-Unnamed_248; dmm-18-052290-TableS8.xlsx-Table_S5_related_to_Fig4G-Unnamed_248; dmm-18-052290-TableS9.xlsx-Table_S5_related_to_Fig4G-Unnamed_248
Genes (5): ATP8A2, C7, FCGR2A, FOXH1, GLTP

Column: dmm-18-052290-TableS5.xlsx-Table_S5_related_to_Fig4G-Unnamed_252; dmm-18-052290-TableS6.xlsx-Table_S5_related_to_Fig4G-Unnamed_252; dmm-18-052290-TableS7.xlsx-Table_S5_related_to_Fig4G-Unnamed_252; dmm-18-052290-TableS8.xlsx-Table_S5_related_to_Fig4G-Unnamed_252; dmm-18-052290-TableS9.xlsx-Table_S5_related_to_Fig4G-Unnamed_252
Genes (5): ABCA8, ANGPTL6, MCTP1, SLF1, TUBA4A

Column: dmm-18-052290-TableS5.xlsx-Table_S5_related_to_Fig4G-Unnamed_259; dmm-18-052290-TableS6.xlsx-Table_S5_related_to_Fig4G-Unnamed_259; dmm-18-052290-TableS7.xlsx-Table_S5_related_to_Fig4G-Unnamed_259; dmm-18-052290-TableS8.xlsx-Table_S5_related_to_Fig4G-Unnamed_259; dmm-18-052290-TableS9.xlsx-Table_S5_related_to_Fig4G-Unnamed_259
Genes (5): C11orf71, CXCL12, KCNA1, NDUFC2, PYCARD
